Paper: PMC6284864
Gene lists read by software from the paper's tables and supplementary files (Rummagene). Names were converted to human gene symbols, whatever the organism studied; row order is not kept.

Column: oncotarget-09-36474.nxml--RNA-seq
Caption: TarBase. Using the same criteria, we identified twelve miR-140-5p targets which included SMAD3, PTEN, MAPK1**2**  Association of RNA-Seq data after biotinylated-miRNA pull down with Kinex™ Antibody Microarray data from cells treated with miR-140-5pGene targetSMAD3PTENMAPK12PRKCEIGF1RINSRFOSIRS1MAPK14JAK1STAT3CAV1
Genes (12): CAV1 FOS IGF1R INSR IRS1 JAK1 MAPK12 MAPK14 PRKCE PTEN SMAD3 STAT3
